Gene lists read by software from the paper's tables and supplementary files (Rummagene). Names were converted to human gene symbols, whatever the organism studied; row order is not kept.

Genes (165): ACACA ACTR8 ALPP AP1G1 AP2M1 APC APP ARHGEF12 ARID4A ARPC3 ASIC2 ASIC3 ATOH8 ATXN1 BHLHE41 BICD1 BLMH CACNA2D3 CBFA2T3 CD36 CDH20 CDIPT CHAT CKAP5 CLTB CLXN CNGA2 CNTN6 COPE COPS2 COX10 CRAMP1 CRB1 CSNK1A1 CSNK1E CSNK1G3 CSNK2A1 CSNK2B CTNNB1 CUL1 CUX1 DDX3X DHH DLL1 DUOXA1 ERBB3 EXOC3 EXOC8 EYA1 FHL2 FLII FZD1 GABARAP GADD45G GBF1 GBX2 GNB3 GRIK4 HES2 HES6 HNF4A HNRNPA2B1 HPGD HRAS HSF1 IPO13 ITPKA KCNK18 KMT2C LHX3 LMNB1 LRIG3 LRRC1 LTBP1 LYL1 MAGOHB MAP2K7 MAP4K4 MAPRE1 MAST1 MBNL1 MBTD1 MCRIP2 MIB1 MLLT1 MTCH2 MYC MYCBP2 NCAPD2 NCAPH NCK1 NCKAP1 NEURL1B NKD1 NOTCH1 NPAT NPR1 NR1D1 NUS1 OPN4 PAFAH1B1 PAX3 PAX6 PCDH15 PITPNM2 PPP2R5E PPP4C PRKCI PSEN1 PTCH1 PTPN11 RAB11FIP4 RAB9B RAD54L RALA RAPGEF2 RASA1 RCOR2 RFNG ROCK1 ROS1 RPH3A RUNX3 RYR2 SCAF1 SCN8A SH3GLB2 SNAP29 SNRPC SOD1 SPATA13 SPON1 SPRY3 SSTR2 STAM STAT5B STK3 STK36 SVIL SYT1 SYT14 SYT4 TACR3 TAOK1 TESK2 TFB2M TIMM8B TLR7 TMEM169 TMEM53 TPM3 TRADD TRPA1 TRPV1 UBE4B UBR2 USP12 VAPB VDAC3 VPS36 VPS37A WASL WIPI2 WWC1 ZMYM4
Column: nihpp-2024.03.17.585262v1.nxml-Table_1-human_gene

Genes (10): C4A EPHX2 HLA-DQA1 HLA-DQA2 HLA-DQB1 HLA-DQB2 HLA-DRB1 HLA-DRB5 PRSS36 PVRIG
Column: nihpp-2024.03.17.585262v1.nxml-Table_2-eGene

Genes (11): ABCA7 ADAM10 APOE CD2AP CR1 HLA-DRB1 KAT8 MS4A6A PICALM SCIMP ZCWPW1
Column: media-4.xlsx-Sheet1-Hypothetic_gene2

Genes (45): AP4M1 BLOC1S3 BTNL2 C4A CEACAM19 CFAP119 CHRNE CR1 CYP21A2 EPHX2 ERCC2 GEMIN7 HLA-DMA HLA-DOB HLA-DQA1 HLA-DQA2 HLA-DQB1 HLA-DQB2 HLA-DRA HLA-DRB1 HLA-DRB5 KAT8 KLC3 MEPCE MS4A4A NOTCH4 NUP88 NYAP1 PILRA PILRB POLR2E PRSS36 PVR PVRIG SPACDR STX4 TAP2 TRIM35 TRIM4 TRIM72 TSBP1 ZCWPW1 ZNF232 ZNF296 ZSCAN21
Column: media-4.xlsx-Sheet1-Egene3

Genes (759): AAK1 ABCA7 ABI3 ABR ACACA ACAD8 ACADM ACE ACHE ACOX2 ACSM1 ACTN1 ACTN2 ACTN4 ACTR6 ACTR8 ADAM10 ADAMTS1 ADAMTS4 ADD1 AGPS AHCYL1 AK1 AKAP9 ALPG ALPI ALPK2 ALPL ALPP ANGPTL3 ANKMY2 ANKS4B ANXA5 ANXA6 AP1G1 AP2A1 AP2M1 AP3B1 AP3B2 AP3D1 AP4B1 AP4M1 APC APH1B APOE APP ARHGEF12 ARID4A ARL4D ARPC3 ASIC2 ASIC3 ASS1 ATE1 ATG16L1 ATG9A ATOH8 ATP5PB ATRX ATXN1 B3GALT2 BAG3 BAIAP2 BAZ2B BCKDK BDNF BEST4 BHLHE41 BICC1 BICD1 BIN1 BLMH BLOC1S3 BPNT2 BTD BTNL2 BZW2 C14orf93 C4A C4B CACNA2D1 CACNA2D3 CADM2 CAMK2G CAP2 CAPG CAPN2 CAPNS1 CASS4 CBFA2T3 CBX3 CCDC141 CD200 CD2AP CD33 CD36 CD44 CDAN1 CDH20 CDIPT CDK2 CEACAM19 CELA3B CELF1 CES1 CES2 CES3 CES4A CES5A CFAP119 CHAT CHI3L1 CHIT1 CHRNE CKAP5 CKB CLNK CLTB CLU CLXN CNGA2 CNTN5 CNTN6 CNTNAP2 COBL COG1 COG8 COPE COPS2 COPS6 CORO1A COX10 COX6A1 CR1 CRAMP1 CRB1 CRYAA CRYAB CSE1L CSNK1A1 CSNK1E CSNK1G3 CSNK2A1 CSNK2B CSPG4 CSRP1 CTDP1 CTNNB1 CTSD CTSH CUL1 CUX1 CYB5B CYCS CYGB CYP21A2 CYP3A4 CYP3A43 CYP3A5 CYP3A7-CYP3A51P CYP4V2 DAGLB DAPK1 DBI DCTN1 DDX17 DDX3X DEK DHH DHX36 DKC1 DLG2 DLG4 DLL1 DNM1L DOC2A DPP6 DRD5 DSG2 DUOXA1 DUSP10 ECHDC3 EDA EFHD1 ENDOG EPB41 EPB41L1 EPB41L2 EPB41L3 EPHA1 EPHX1 EPHX2 EPHX3 EPHX4 ERAP1 ERBB3 ERCC2 ERCC4 ESD ETF1 EXOC3 EXOC3L2 EXOC8 EYA1 FABP5 FABP7 FAH FAIM FARSB FBP1 FEM1B FERMT2 FERMT3 FHL1 FHL2 FILIP1L FLCN FLII FLNC FRA10AC1 FZD1 GABARAP GABBR2 GABRA5 GADD45G GALNT7 GAPDH GBA1 GBF1 GBX2 GCC2 GCLM GDE1 GDI2 GEMIN7 GET1 GFAP GGCT GLIS1 GLIS3 GLRA2 GLUD1 GMNC GNAI1 GNB3 GNG12 GOLGA6L4 GPR156 GPR158 GPRC5B GRIK4 GRIN2B GSTP1 GTPBP1 GYS1 H2AX HES2 HES6 HESX1 HIBCH HIVEP2 HLA-DMA HLA-DOB HLA-DQA1 HLA-DQA2 HLA-DQB1 HLA-DQB2 HLA-DRA HLA-DRB1 HLA-DRB5 HMX1 HMX2 HMX3 HNF4A HNRNPA2B1 HNRNPH3 HPCA HPGD HPRT1 HRAS HS3ST1 HS6ST2 HSF1 HSPA13 HSPA1B HSPA1L HSPA2 HSPA5 HSPA6 HSPA8 HSPB1 HSPB2 HSPB3 HSPB6 HSPB7 HSPB8 HSPB9 HTN1 HYOU1 IDH2 IGF1R IGF2BP1 IGF2BP2 IGF2BP3 IGFALS IGFN1 IGSF22 IKBKB IL34 INPP5D IPO13 IQCK ITGA8 ITPKA KAT8 KCNH6 KCNK18 KIF1A KLC3 KMT2C KNOP1 KPNB1 KRAS LARP1 LARP1B LARP4 LARP4B LEO1 LHX3 LIN9 LIPI LLGL2 LMNB1 LOC102724652 LOC107987423 LPL LRIG3 LRP1 LRP6 LRPPRC LRRC1 LTA4H LTBP1 LYL1 MAB21L1 MAD2L1 MAGOHB MAOB MAP1A MAP1B MAP1S MAP2 MAP2K4 MAP2K7 MAP4 MAP4K4 MAPK9 MAPRE1 MARK4 MAST1 MASTL MBNL1 MBTD1 MCRIP2 ME3 MEF2C MEOX2 MEPCE MIB1 MINDY2 MINDY4 MINDY4B MLLT1 MRE11 MRPL2 MS4A2 MS4A4A MS4A6A MS4A6E MSN MTCH2 MYC MYCBP2 MYOM1 MYPN NABP2 NCAPD2 NCAPH NCK1 NCKAP1 NCOA1 NCOA2 NCOA3 NCR2 NDEL1 NDUFA13 NDUFAF6 NDUFS1 NECTIN1 NECTIN2 NEURL1B NFATC1 NKD1 NLGN1 NLGN2 NLGN3 NLGN4X NLGN4Y NME8 NME9 NNT NOTCH1 NOTCH3 NOTCH4 NPAT NPC1L1 NPEPPS NPHS2 NPR1 NR1D1 NRN1 NUAK1 NUAK2 NUP50 NUP88 NUS1 NYAP1 OARD1 OBSCN OBSL1 OLFM1 OPN4 OSTN OTOP1 OTOP2 OTOP3 OVGP1 PADI2 PAFAH1B1 PAFAH1B3 PAK1 PALLD PALS1 PARG PAX3 PAX6 PBXIP1 PCDH15 PCDH8 PCYT2 PDHA1 PDHX PDIA4 PDIA6 PEX19 PGD PGLS PGLYRP1 PGLYRP2 PGLYRP3 PGLYRP4 PHGDH PICALM PIGN PILRA PILRB PIP PITPNM2 PJA1 PJA2 PLCB1 PLCD1 PLCG2 PLD3 PLEC PLIN1 PLIN2 PLIN3 PLIN5 PLPP2 PLXNA1 PLXNA4 POLR2E POR POSTN PPIL1 PPM1F PPM1G PPP1CC PPP1R10 PPP1R2 PPP2R5E PPP3R1 PPP4C PPT1 PRC1 PRDX1 PRDX6 PRKACA PRKACG PRKCI PRKDC PRNP PRSS36 PSEN1 PSEN2 PSMB8 PSMC1 PTCH1 PTK2B PTPN11 PVR PVRIG QSOX2 RAB11FIP4 RAB37 RAB8B RAB9B RABEP1 RABGGTB RAD54L RALA RAPGEF2 RAPSN RASA1 RB1CC1 RBFOX1 RCOR2 REEP2 REPIN1 RFNG RGS7 RHEB RIN3 RNF115 RNF126 RNF25 ROCK1 ROS1 RPH3A RPS6KA3 RPS9 RTN1 RTN4 RUBCN RUNX3 RYR2 SCAF1 SCIMP SCN8A SCRIB SEC61B SEH1L SELENOT SERPINA1 SERPINA2 SERPINB1 SERPINE1 SERPINE3 SERPINI1 SGIP1 SH3GLB2 SHMT1 SHROOM3 SIRPA SLC10A2 SLC16A1 SLC16A12 SLC16A13 SLC16A14 SLC16A3 SLC16A5 SLC16A6 SLC16A7 SLC16A8 SLC22A1 SLC22A10 SLC22A11 SLC22A12 SLC22A13 SLC22A14 SLC22A16 SLC22A17 SLC22A2 SLC22A23 SLC22A24 SLC22A25 SLC22A3 SLC22A31 SLC22A4 SLC22A5 SLC22A6 SLC22A7 SLC22A8 SLC22A9 SLC24A4 SLC2A3 SLC30A3 SLC30A8 SLC31A1 SLC31A2 SLC33A1 SLC39A1 SLC4A10 SLC71A2 SLTM SMTN SMTNL1 SMTNL2 SNAP23 SNAP29 SNRPC SNX1 SNX16 SOD1 SORD SORL1 SP4 SPACDR SPATA13 SPEGNB SPEN SPI1 SPON1 SPPL2A SPRY3 SQSTM1 SRRM1 SRSF9 SSTR2 ST13 STAM STAT5B STIP1 STK3 STK36 STK38 STX1A STX4 STXBP1 STYX SUMF1 SUMO1 SUN1 SVIL SYDE1 SYDE2 SYNPO SYNPO2 SYNPO2L SYT1 SYT14 SYT4 SYT6 TACR3 TAGLN3 TAOK1 TAOK2 TAP2 TBCK TBXAS1 TDP1 TESK2 TF TFB1M TFB2M TIA1 TIMM8B TLR10 TLR7 TMBIM6 TMEM135 TMEM169 TMEM53 TOMM40 TP53 TPM3 TRADD TREM2 TRIM35 TRIM4 TRIM72 TRIT1 TRPA1 TRPC1 TRPC3 TRPC4 TRPC5 TRPC6 TRPC7 TRPV1 TRUB1 TSBP1 TSC2 TTN TXN2 TXNL1 UBE2I UBE4B UBLCP1 UBR2 UGP2 UGT1A1 UGT1A10 UGT1A3 UGT1A4 UGT1A5 UGT1A6 UGT1A7 UGT1A8 UGT1A9 UGT2A2 UGT2A3 UGT2B10 UGT2B11 UGT2B15 UGT2B17 UGT2B28 UGT2B4 UGT2B7 UGT3A1 UGT3A2 UGT8 UNC5C UQCRFS1 URM1 USE1 USP12 USP6 USP6NL VAMP1 VAPB VDAC3 VGF VPS35L VPS36 VPS37A VPS39 VPS53 WARS1 WASL WDFY3 WDR35 WHRN WIPI2 WTAP WWC1 WWOX XBP1 XRCC3 XXYLT1 YTHDC2 YWHAZ ZCWPW1 ZDHHC2 ZMYM4 ZNF232 ZNF296 ZSCAN21
Column: media-5.xlsx-Sheet1-id

Paper: PMC10980014
